Paper: PMC12488494
Source: Rummagene, which extracts columns of genes from supplementary tables. Genes are given as human symbols even where the study used another organism, and not in the table's order.

Column: 44386_2025_27_MOESM1_ESM.pdf-16-Unnamed_0
Genes (5): TERT, MC4R, CFH, KIT, NLRP3

Column: 44386_2025_27_MOESM1_ESM.pdf-17-Gene
Genes (29): ADRB2, CHRNB2, CHRM2, ADRB1, ADRA1A, CHRM1, ADRA1B, CHRNB3, ADORA3, ADRA1D, ADRA2A, CHRNA2, CHRNE, CHRNA6, CHRNG, ADORA2A, CHRNB1, CHRM5, CHRNA3, CHRM4, ADRA2B, ADRA2C, ADORA1, DRD1, CHRNB4, AVPR1B, CHRM3, CHRNA1, CHRNA4

Column: 44386_2025_27_MOESM1_ESM.pdf-18-DRD2
Genes (31): GLRB, GABRA6, GABRQ, HTR1D, GABRA1, GABRB2, GABRB3, GRIA2, GABRP, GABRR2, GABRG3, GABRA4, GLRA3, GABRA2, GLRA2, HTR1B, GABRB1, GABRR3, ESR1, HTR1A, GABRA3, GABRG1, GLRA1, HRH3, HTR2A, GRM4, GABRD, GABRG2, GRM3, GABRR1, GABRA5

Column: 44386_2025_27_MOESM1_ESM.pdf-19-HTR2C
Genes (7): PPARA, PTGER2, RXRA, HTR4, HTR5A, HTR7, NR1H2

Column: 44386_2025_27_MOESM7_ESM.xlsx-S6-Supplementary_Data_6_Manual_screening_of_top_activator_or_inhibitor_predictions_without_indicated_drugs
Genes (80): P2RY13, GALR1, CHRFAM7A, GPR31, CDK11A, MAP2K7, GRK2, MAP3K7, PBK, MTF1, GPR18, BRSK1, GRM7, GRM5, MRGPRX1, OXGR1, P2RY10, GRK5, GPR174, NR4A1, MAPK6, CDC42BPA, STK11, MCHR1, GALR2, F2RL3, MAPKAPK3, P2RY8, VIPR1, NPY5R, MRGPRD, CYP2J2, ADAM10, GRM8, GPR3, PIK3C2A, P2RY14, RPS6KA5, RPS6KA4, STK4, NEK7, FFAR3, CAMK4, MCM2, GPR39, HCRTR1, NRXN1, KLK3, PKD2, EDNRB, GPR50, CDC42BPB, LATS2, CDKN2A, GPBAR1, PIP4K2A, TAS2R20, TESK2, QRFPR, PRKAA2, LPAR1, PPP1CC, NEK6, TAS2R40, FCGR2C, PI4K2A, PRKG1, GPR4, KAT7, NEK10, GPR12, NPY1R, MRGPRX2, ADCYAP1R1, PRKD2, HCAR1, KSR1, GPR52, ILK, NEK8
